Paper: PMC11167707 (part 1 of 5)
Source: Rummagene, which extracts columns of genes from supplementary tables. Genes are given as human symbols even where the study used another organism, and not in the table's order.

Column: JCMM-28-e18392.nxml-TABLE_1-Seed_nodes; JCMM-28-e18392-s009.xlsx-lnc-miR-seed_regulatory_axes-Unnamed_2
Genes (7): CD300A, CD74, GABRA6, HRH3, MAPK9, MS4A6A, RPL9

Column: JCMM-28-e18392-s008.xlsx-up-regulated_mRNA-Up-regulated_mRNAs_in_GBM_tissues_compared_to_normal_samples
Genes (2455): A2M, ABCA1, ABCA13, ABCB4, ABCB7, ABCC3, ABCC4, ABCD1, ABHD14B, ABHD3, ABHD4, ABHD5, ABI3, ACE, ACKR3, ACP5, ACP6, ACSBG2, ACSM3, ACTA2, ACTG2, ACTL6A, ACTMAP, ACVRL1, ACY1, ADAM12, ADAM9, ADAMDEC1, ADAMTS12, ADAMTS15, ADAMTS5, ADAMTS6, ADAMTS7, ADAMTS9, ADAP2, ADGRE1, ADGRE2, ADGRE3, ADGRE5, ADGRG7, ADGRL4, ADH5, ADH6, ADH7, ADIG, ADM2, ADORA3, ADPRH, AEBP1, AEN, AFAP1L1, AGBL2, AGER, AGMO, AGPAT5, AGTRAP, AHCY, AIDA, AIM2, AIMP2, AJUBA, AK2, AKNAD1, ALDH3B1, ALG3, ALG6, ALG8, ALKBH2, ALOX15B, ALOX5AP, ALYREF, AMDHD1, ANAPC11, ANG, ANGPT2, ANGPTL2, ANKFN1, ANKRD22, ANKRD53, ANO6, ANP32B, ANPEP, ANTXR1, ANTXR2, ANXA1, ANXA2, ANXA2R, ANXA5, AOC1, AP4M1, APH1A, APLN, APOBEC3B, APOBEC3C, APOBEC3D, APOBEC3F, APOBEC3G, APOC1, APOL4, APOL6, APOM, APRT, AQP1, AR, ARAF, ARAP3, ARF4, ARHGAP11A, ARHGAP11B, ARHGAP15, ARHGAP18, ARHGAP42, ARHGDIB, ARHGEF19, ARHGEF26, ARHGEF39, ARHGEF6, ARL11, ARL14EPL, ARL6IP6, ARMCX6, ARPC1B, ARR3, ARSD, ARSL, ASB9, ASF1B, ASIP, ASPM, ASPN, ATAD2, ATAD5, ATF5, ATG4A, ATP10D, ATP4B, ATP5MF, ATP5MGL, ATP6V0D2, ATP6V0E1, ATP6V1B1, ATP8B3, ATRAID, AURKA, AURKB, B2M, B3GALT9, B3GNT5, B4GALT1, B4GALT4, BACC1, BACE2, BAK1, BANF1, BARD1, BARHL1, BATF, BATF2, BAX, BAZ1A, BBOX1, BCHE, BCL2A1, BCL2L11, BCL2L12, BCL3, BCL6B, BCL7C, BCO1, BEST2, BEST3, BET1, BGN, BIRC5, BLM, BLOC1S1, BLOC1S5, BMF, BMP1, BOC, BORA, BPI, BPIFB2, BRAT1, BRCA1, BRCA2, BRI3, BRIP1, BST1, BST2, BTG1, BTG3, BTK, BTN2A2, BTN3A1, BTN3A2, BTN3A3, BUB1, BUB1B, BUD31, BZW1, C14orf119, C18orf54, C1QA, C1QB, C1QC, C1QTNF1, C1QTNF5, C1QTNF6, C1R, C1RL, C1S, C1orf162, C1orf226, C1orf53, C1orf54, C1orf94, C2, C21orf58, C2orf66, C2orf68, C3, C3AR1, C3orf38, C4orf46, C5AR1, C5orf63, C6orf118, C6orf15, C6orf52, C7orf57, C8orf33, C8orf76, C8orf88, C9orf50, CA12, CA3, CA9, CABP4, CACNA2D4, CALCRL, CALD1, CALHM5, CALHM6, CALR, CALU, CAMP, CAPG, CAPN5, CAPN6, CARD16, CARD6, CARD8, CASP1, CASP2, CASP3, CASP4, CASP5, CASP6, CASP7, CASP8, CASZ1, CATSPER1, CAV1, CAVIN1, CBFB, CBX2, CBX3, CC2D2A, CCDC102A, CCDC102B, CCDC125, CCDC15, CCDC150, CCDC167, CCDC18, CCDC40, CCDC71, CCDC80, CCDC81, CCL25, CCL5, CCN2, CCNA2, CCNB1, CCNB2, CCNJL, CCR1, CCR3, CCR5, CCRL2, CCZ1, CCZ1B, CD101, CD14, CD151, CD163, CD164, CD180, CD1D, CD2, CD207, CD248, CD276, CD28, CD300A, CD300C, CD300LB, CD300LF, CD302, CD320, CD33, CD36, CD37, CD4, CD40, CD44, CD48, CD53, CD58, CD63, CD70, CD72, CD74, CD80, CD86, CD9, CD93, CD99, CDA, CDC20, CDC25A, CDC25C, CDC45, CDC6, CDCA2, CDCA3, CDCA4, CDCA5, CDCA7, CDCA7L, CDCA8, CDCP1, CDH11, CDH15, CDK1, CDK15, CDK2, CDK2AP1, CDK4, CDK6, CDKN1A, CDKN2C, CDKN3, CDT1, CEACAM1, CEACAM4, CEBPB, CEBPD, CELSR1, CENPA, CENPE, CENPF, CENPH, CENPI, CENPK, CENPL, CENPM, CENPQ, CENPS, CENPU, CENPW, CEP135, CEP152, CEP55, CER1, CETP, CFAP107, CFAP141, CFAP144, CFAP210, CFAP77, CFAP96, CFI, CGAS, CHAC2, CHCHD2, CHCHD3, CHD9NB, CHEK1, CHEK2, CHI3L1, CHI3L2, CHIC2, CHRNA9, CHST14, CIAO2A, CIB1, CIITA, CILP, CIMAP1B, CIMAP3, CIP2A, CISH, CKAP2, CKAP2L, CKAP4, CKM, CKS1B, CKS2, CLCF1, CLDN23, CLDN7, CLEC12A, CLEC18A, CLEC18B, CLEC18C, CLEC1A, CLEC2B, CLEC2D, CLEC4D, CLEC4E, CLEC4F, CLEC5A, CLIC1, CLIC4, CLNK, CLSPN, CLTRN, CMKLR1, CMTM3, CMTM6, CMTM7, CNBD2, CNGA3, CNN2, CNN3, CNPY4, CNTLN, COA4, COL1A1, COL1A2, COL22A1, COL3A1, COL4A1, COL4A2, COL4A6, COL5A1, COL5A2, COL6A1, COL6A2, COL8A1, COLGALT1, COMMD10, COMMD6, COPZ1, COPZ2, COQ2, COTL1, COXFA4L2, COXFA4L3, CP, CPA6, CPNE1, CPNE3, CPSF3, CPSF4, CPSF4L, CPVL, CPXM1, CREB3L4, CRIP1, CRISPLD1, CRLS1, CROT, CRYZ, CSF1, CSNK2A3, CSPG4, CSRP2, CSRP3, CST7, CSTA, CTCFL, CTDSP1, CTHRC1, CTNNAL1, CTPS2, CTSB, CTSC, CTSK, CTSL, CTSO, CTSS, CTSW, CTSZ, CUBN, CXCL10, CXCL11, CXCL16, CXCL9, CXCR2, CXCR4, CXCR6, CYBA, CYBB, CYP19A1, CYP20A1, CYP27B1, CYREN, CYTIP, CYTL1, DAB2, DAD1, DAP, DARS1, DBF4, DBI, DCAF12, DCAF13, DCLRE1B, DDB2, DDIAS, DDOST, DDR1, DDX11, DDX39A, DDX60, DDX60L, DENND2A, DENND2D, DEPDC1, DEPDC1B, DERA, DESI2, DHFR, DHRS13, DHRS3, DHRS4, DHRS4L2, DHRSX, DHX40, DIAPH3, DISC1, DISP1, DKKL1, DLGAP5, DMBX1, DMP1, DMRTA2, DNAAF19, DNAAF3, DNAAF4, DNAAF5, DNAH11, DNAI3, DNAI4, DNAJC22, DNAJC5B, DNALI1, DNASE2, DOCK6, DOK1, DOK2, DOK3, DOK5, DONSON, DPEP1, DPH5, DPM3, DPPA4, DPY19L1, DPYD, DPYSL3, DRAM1, DRAM2, DRC9, DSCC1, DSE, DSN1, DTL, DTX3L, DTYMK, DUSP6, DYNC2I2, DYNLT1, DYRK3, DZIP1L, E2F2, E2F5, E2F7, E2F8, EBF2, EBPL, ECI1, ECI2, ECM2, ECSCR, ECT2, EDA2R, EDEM2, EDN2, EDNRA, EEF1A1, EEF1AKMT3, EEF1AKMT4, EEF1B2, EEF2KMT, EFEMP1, EFEMP2, EFHC1, EFNA4, EFNB1, EGFLAM, EGFR, EHD2, EHD4, EIF2S3B, EIF3CL, EIF3E, EIF4A3, EIF4EBP1, EIF5A, EIF5AL1, ELF1, ELF4, ELK3, ELN, EMCN, EME1, EMG1, EMILIN1, EMILIN2, EMP1, EMP3, EN1, EN2, ENG, ENKUR, ENO3, ENPEP, ENTR1, EPCIP, EPHA1, EPHA2, EPHB4, EPO, EPS8L1, EPSTI1, ERBB2, ERCC6L, ERGIC1, ERGIC3, ERH, ERI1, ERICH4, ERP27, ESAM, ESCO2, ESM1, ESPL1, ETHE1, ETS1, ETV1, ETV2, ETV4, ETV6, EVA1A, EVC2, EVI2B, EVX2, EXO1, EXOC3L2, EZH2, F11R, F2R, F2RL1, F2RL2, F2RL3, F8A3, FAAP24, FABP7, FADD, FAM110A, FAM111A, FAM111B, FAM114A1, FAM114A2, FAM124B, FAM156B, FAM177B, FAM186B, FAM20A, FAM20C, FAM234A, FANCA, FANCC, FANCD2, FANCE, FANCI, FAS, FAU, FBL, FBLIM1, FBP1, FBXO39, FBXO4, FBXO43, FBXO5, FBXO8, FBXW8, FCER1G, FCGBP, FCGR1A, FCGR2A, FCGR2B, FCGR3A, FCGR3B, FCGRT, FCMR, FCN3, FERMT3, FGFBP2, FGL2, FHDC1, FHL3, FIBIN, FILIP1L, FIRRM, FJX1, FKBP10, FKBP1C, FKBP5, FKBP7, FKBP9, FLNA, FLT4, FLVCR2, FMO1, FMO4, FMOD, FN1, FNDC11, FNDC3B, FOLR1, FOSL1, FOXD1, FOXD3, FOXJ1, FOXM1, FOXS1, FPR1, FPR2, FPR3, FRMD8, FRRS1, FSTL1, FTL, FUCA2, FXYD5, FYB1, FZD1, FZD2, FZD7, G6PC3, GAB3, GADD45A, GAL3ST4, GALK1, GALM, GALNT1, GALNT10, GALNT5, GAPT, GARIN2, GART, GAS1, GAS2L3, GATA3, GATA4, GBE1, GBGT1, GBP1, GBP2, GBP3, GBP5, GBX2, GDF15, GEM, GEN1, GFI1, GGH, GGT5, GIMAP2, GINS1, GINS2, GINS3, GINS4, GJA3, GJA4, GJC1, GLA, GLB1, GLB1L, GLI2, GLIPR1, GLIPR2, GLIS3, GLMP, GLYCTK, GMFG, GMNN, GNAI3, GNB2, GNB4, GNG11, GNG12, GNG5, GNG5B, GNGT2, GNS, GOLIM4, GON7, GORAB, GPBAR1, GPC2, GPHRA, GPN1, GPNMB, GPR141, GPR157, GPR160, GPR18, GPR34, GPR4, GPR65, GPR82, GPR84, GPSM3, GPX1, GPX3, GPX7, GPX8, GRAP, GRHL3, GRN, GSC, GSDMD, GSDME, GSTCD, GSTK1, GSTP1, GSTT2, GSX1, GTF2H2, GTF2H2C, GTF2IRD2, GTF2IRD2B, GTSE1, GTSF1, GUSB, GYPC, GZMA, GZMH, GZMK, H1-2, H1-3, H1-5, H2AC11, H2AC12, H2AC13, H2AC14, H2AC16, H2AC20, H2AC8, H2AX, H2BC11, H2BC12, H2BC12L, H2BC17, H2BC9, H3-3A, H3-5, H3C10, H3C12, H3C2, H3C3, H3C7, H3C8, H4C11, H4C14, H4C15, H4C9, HAL, HAND2, HAPLN3, HAS2, HASPIN, HAT1, HAUS1, HAUS4, HAUS5, HAUS8, HAVCR2, HBG1, HBP1, HCK, HCLS1, HCST, HDAC1, HEBP2, HELLS, HELZ2, HERC5, HES6, HESX1, HEXB, HEY1, HEYL, HFE, HIBADH, HIF1A, HILPDA, HJURP, HK2, HLA-A, HLA-B, HLA-C, HLA-DMA, HLA-DMB, HLA-DOA, HLA-DOB, HLA-DPA1, HLA-DPB1, HLA-DQA1, HLA-DQA2, HLA-DQB1, HLA-DRA, HLA-DRB1, HLA-E, HLA-F, HLX, HM13, HMBS, HMCN1, HMG20B, HMGA2, HMGB2, HMGN1, HMGN2, HMGN4, HMMR, HMOX1, HNF4G, HNMT, HNRNPA1, HNRNPA1L3, HNRNPAB, HNRNPCL1, HNRNPF, HOMER3, HOXA1, HOXA10, HOXA11, HOXA13, HOXA2, HOXA3, HOXA4, HOXA5, HOXA6, HOXA7, HOXA9, HOXB13, HOXB2, HOXB3, HOXB4, HOXB5, HOXB6, HOXB7, HOXB8, HOXB9, HOXC10, HOXC11, HOXC13, HOXC4, HOXC5, HOXC6, HOXC8, HOXC9, HOXD10, HOXD11, HOXD12, HOXD13, HOXD3, HOXD4, HOXD8, HOXD9, HP, HPD, HPSE, HRCT1, HROB, HS3ST3A1, HS3ST3B1, HSCB, HSD17B10, HSD3B7, HSPA6, HSPB1, HSPB6, HSPE1, HSPG2, HTRA3, HTRA4, HVCN1, HYAL2, IBSP, ICAM3, ID3, ID4, IDH1, IDO1, IFI16, IFI35, IFI44, IFIH1, IFITM2, IFITM3, IFNAR2, IFNGR2, IFNLR1, IFRD2, IFT52, IFT56, IGDCC4, IGF2BP1, IGF2BP2, IGF2BP3, IGFBP1, IGFBP2, IGFBP3, IGFBP4, IGFBP5, IGFBP7, IGFL3, IGFLR1, IGSF5, IGSF6, IKBIP, IKBKB, IKBKE, IL10, IL10RA, IL13RA1, IL15, IL15RA, IL17B, IL17RD, IL18, IL18BP, IL18RAP, IL1R2, IL1RAP, IL20RB, IL27, IL2RA, IL2RB, IL2RG, IL32, IL4, IL4I1, IL7, ILF2, INAVA, ING3, INMT, INTS12, IPO4, IQGAP1, IQGAP2, IQGAP3, IQUB, IRAK1, IRAK4, IRF1, IRF7, IRX3, IRX5, ISG20, ISL2, ITGA1, ITGA4, ITGA5, ITGA7, ITGB1, ITGB2, ITGB3, ITGB3BP, ITGB8, ITPRIP, ITPRIPL1, JAG1, JAM2, JPT2, JTB, KANK2, KATNA1, KCNE3, KCNE4, KCNJ8, KCNMB1, KCNQ1, KCTD14, KDELR1, KDELR2, KDELR3, KDR, KIAA0040, KIF11, KIF14, KIF15, KIF18A, KIF18B, KIF20A, KIF20B, KIF23, KIF24, KIF2C, KIF4A, KIFC1, KIRREL1, KLHDC7B, KLHDC8A, KLHL13, KNL1, KNTC1, KPNA2, KRCC1, KRT10, KRT36, KYNU, L3HYPDH, LAG3, LAIR1, LAMA4, LAMA5, LAMB1, LAMB2, LAMB4, LAMC1, LAMP3, LAMTOR5, LAP3, LAPTM4A, LAPTM4B, LAPTM5, LAT2, LATS2, LAX1, LBH, LBR, LBX1, LBX2, LCAT, LCK, LCP1, LCP2, LCTL, LDAH, LDLRAD3, LEF1, LEFTY2, LEMD1, LEPROT, LFNG, LGALS1, LGALS3, LGALS3BP, LGALS9, LGALS9B, LGALS9C, LHFPL2, LHX9, LIF, LILRA2, LILRA5, LILRA6, LILRB2, LILRB3, LILRB4, LIMA1, LIMD1, LIMS1, LIN9, LITAF, LMAN2, LMAN2L, LMNB1, LOX, LOXL1, LOXL2, LOXL3, LPAR6, LPCAT3, LPL, LRGUK, LRP10, LRP5, LRR1, LRRC15, LRRC17, LRRC25, LRRC36, LRRC46, LRRC71, LRRC74A, LRRCC1, LRRN4CL, LSM12, LSM2, LSM5, LSM7, LSP1, LST1, LTB4R, LTBP1, LTF, LUM, LVRN, LXN, LY6G5C, LY86, LY9, LY96, LYAR, LYN, LYPD1, LYPLA1, LYSET, LYZ, MACC1, MAD2L1, MAD2L2, MAFB, MAGEA12, MAGEB17, MAGED4, MAGED4B, MAGT1, MAK, MALSU1, MAML2, MAN2B1, MANF, MAP1LC3C, MAP3K1, MAP3K20, MAP3K7CL, MAP7D3, MAPK7, MAPKAPK2, MAPKAPK3, MAPRE1, MARCHF3, MARVELD1, MARVELD3, MASP1, MATN2, MBOAT1, MCL1, MCM10, MCM2, MCM3, MCM5, MCM6, MCM7, MCM8, MCOLN2, MCUB, MDFI, MDFIC, MDK, MED20, MELK, MEOX2, MEST, METRN, METTL23, MEX3A, MEX3C, MFAP2, MFAP4, MFNG, MFSD1, MGME1, MGP, MGST2, MICB, MIDN, MIF4GD, MILR1, MIMS2, MIOX, MIS12, MIS18A, MISFA, MIX23, MKI67, MKS1, MMEL1, MMP11, MMP14, MMP19, MMP2, MMP25, MMP7, MMP9, MMRN1, MND1, MNS1, MNX1, MOB1A, MORC4, MOSPD1, MOSPD3, MOV10, MPZL1, MPZL2, MR1, MRC2, MREG, MRPL11, MRPL13, MRPL36, MS4A14, MS4A4A, MS4A4E, MS4A6A, MS4A6E, MS4A7, MSH5, MSI1, MSN, MSR1, MSRB1, MSX1, MT1X, MT2A, MTBP, MTFP1, MTFR1, MTFR2, MTHFD2, MTMR11, MUC1, MVB12A, MXD3, MXRA5, MXRA8, MYB, MYBL2, MYBPH, MYC, MYCBP, MYD88, MYDGF, MYL12A, MYL6, MYL9, MYMX, MYO1C, MYO1F, MYO1G, MYOF, NAALADL1, NACA2, NAGA, NAGLU, NAGS, NAIP, NAMPT, NAT1, NBPF10, NBPF11, NBPF14, NBPF15, NBPF26, NBPF8, NBPF9, NCAPD2, NCAPG, NCAPG2, NCAPH, NCF1, NCF2, NCF4, NCK1, NCKAP1L, NDC80, NDE1, NECAP2, NECTIN2, NEDD1, NEDD4, NEDD9, NEIL3, NEK2, NEK6, NEMP1, NES, NEURL3, NEXN, NFAM1, NFE2L3, NIBAN1, NIBAN2, NID1, NID2, NIFK, NINJ1, NIPSNAP2, NKG7, NKIRAS2, NKX2-5, NKX3-2, NLRC5, NLRP11, NMB, NME1, NME4, NMI, NNMT, NOD2, NODAL, NONO, NOP10, NOTCH3, NOX4, NPC1L1, NPC2, NPIPA2, NPIPA9, NPIPB12, NPIPB13, NPIPB5, NPIPB9, NPL, NPM1, NR2C2AP, NR5A2, NRM, NRP1, NRP2, NSUN7, NT5DC2, NTMT2, NTN1, NUAK2, NUDT1, NUF2, NUP107, NUP160, NUP205, NUP35, NUP37, NUPR1, NUSAP1, NXF3, NXT1, NXT2, OAS1, OAS3, ODC1, OIP5, OLFML1, OLFML2A, OLFML2B, OLFML3, OMP, OR2B6, OR51E1, ORAI1, ORAI3, ORC1, ORC6, ORMDL2, OSMR, OSR2, OST4, OSTC, OTP, OVOL3, OXSM, P2RY8, P3H1, P3H2, P3H4, P4HA1, P4HB, PABPC1, PABPC1L, PABPC3, PABPC4L, PAICS, PALLD, PAPSS2, PARL, PARP12, PARP14, PARP15, PARP4, PARP9, PARPBP, PARVG, PATL1, PAX3, PBK, PBX3, PCDH12, PCDH18, PCLAF, PCNA, PCOLCE, PCTP, PDCD1LG2, PDE6A, PDE6G, PDGFC, PDIA4, PDIA5, PDIA6, PDLIM1, PDLIM3, PDLIM7, PDPN, PDZD11, PEAK3, PECAM1, PET100, PEX2, PFKFB4, PFN1, PFN4, PGAM4, PGAP6, PGF, PGLS, PGM2, PHC2, PHETA2, PHEX, PHF19, PHLDA1, PI3, PI4K2B, PIF1, PIGF, PIH1D2, PIK3AP1, PIK3CG, PIK3R5, PIK3R6, PILRA, PIMREG, PINLYP, PIPOX, PITX1, PKMYT1, PKN3, PLA2G2A, PLA2G4A, PLAAT4, PLAC1, PLAC8, PLAT, PLAU, PLAUR, PLBD1, PLEK2, PLEKHA4, PLEKHF2, PLEKHG2, PLEKHG7, PLEKHH3, PLEKHN1, PLEKHS1, PLGRKT, PLIN2, PLIN3, PLK1, PLK4, PLOD1, PLOD2, PLOD3, PLP2, PLSCR1, PLSCR2, PLTP, PLVAP, PMEL, PMF1, PMFBP1, PNP, POC1A, POFUT1, POGLUT2, POGLUT3, POLA1, POLA2, POLD1, POLD2, POLE, POLE2, POLQ, POLR1H, POLR2G, POLR2J, PON2, POP5, POPDC2, POSTN, POT1, POTEE, POTEF, POTEG, POTEI, POTEJ, POTEM, POU3F2, POU5F1B, PPIA, PPIAL4A, PPIAL4G, PPIB, PPIC, PPIH, PPIL3, PPP1R14B, PPP1R18, PPP1R2B, PPP1R35, PPP1R3B, PPP4C, PRAME, PRCP, PRDM1, PRDX4, PRELID1, PRF1, PRICKLE3, PRIM1, PRIM2, PRIMPOL, PRKD1, PRKD2, PRKD3, PRKX, PRMT2IP, PROCR, PROS1, PRPH, PRR11, PRR32, PRR33, PRRC1, PRRX1, PRSS23, PRXL2C, PSENEN, PSMB10, PSMB8, PSMB9, PSMC3IP, PSME1, PSME2, PSORS1C1, PSPH, PSRC1, PSTPIP2, PTBP1, PTCRA, PTGFRN, PTGIR, PTGS1, PTK7, PTN, PTP4A3, PTPN12, PTPN22, PTPN6, PTPN7, PTPRZ1, PTTG1, PTTG1IP, PTX3, PXDC1, PXDN, PXDNL, PXMP2, PYCARD, PYCR1, PYGL, RAB13, RAB20, RAB27A, RAB31, RAB32, RAB34, RAB38, RAB42, RAB5IF, RAC2, RACGAP1, RACK1, RAD18, RAD51, RAD51AP1, RAD51B, RAD54B, RAD54L, RAI14, RAMACL, RAMP2, RAP1B, RASEF, RASGRP4, RAVER1, RBBP8, RBL1, RBM38, RBM43, RBM47, RBM7, RBMS1, RBMX, RBP1, RBPMS, RCC1, RCC2, RCN1, RCN3, RDH10, RDH5, RDM1, RDX, RECQL, RECQL4, REEP4, RELL1, REST, RFC2, RFC3, RFC4, RFWD3, RFX2, RFXANK, RGL2, RGMA, RGPD5, RGS1, RGS18, RGS19, RHAG, RHBDF1, RHOC, RHOH, RHOJ, RHPN2, RIBC1, RIMBP3C, RIN3, RIPK3, RIPOR3, RIT1, RMI1, RMI2, RNASE10, RNASE2, RNASE3, RNASE4, RNASE6, RNASEH2A, RND2, RND3, RNF122, RNF135, RNF151, RNFT1, RNPEP, ROBO4, ROMO1, RP2, RP9, RPA3, RPE65, RPEL1, RPIA, RPL10, RPL10A, RPL12, RPL13, RPL13A, RPL18, RPL18A, RPL19, RPL21, RPL22L1, RPL23, RPL23A, RPL24, RPL26L1, RPL27, RPL27A, RPL29, RPL30, RPL32, RPL35, RPL35A, RPL36, RPL39, RPL41, RPL5, RPL7, RPL7A, RPL8, RPL9, RPLP0, RPLP1, RPLP2, RPN2, RPS10, RPS11, RPS13, RPS14, RPS15, RPS15A, RPS16, RPS18, RPS19, RPS2, RPS21, RPS26, RPS27, RPS27A, RPS27L, RPS28, RPS29, RPS3, RPS3A, RPS4X, RPS5, RPS6, RPS7, RPS8, RPS9, RPSA, RRAS, RRAS2, RREB1, RRM2, RTP4, RUMY1, RUMY2, RUMY3, RUMY4, RUNX1, RUNX3, RUVBL1, RWDD4, RYK, S100A10, S100A11, S100A12, S100A16, S100A2, S100A3, S100A4, S100A6, S100A8, S100A9, S1PR2, S1PR3, SAA1, SAAL1, SACK1A, SACK1D, SAGE1, SAMD9, SAMD9L, SAMSN1, SAP30, SAPCD1, SASH3, SAT1, SCARA3, SCARF2, SCIMP, SCNN1B, SCRG1, SCUBE2, SDC1, SDCBP, SDF2L1, SDHAF3, SDHC, SDHD, SDSL, SEC11A, SEC24D, SEC61A1, SEC61B, SEC61G, SELENOF, SELENON, SEM1, SEPTIN10, SEPTIN14, SEPTIN2, SERF1A, SERF2, SERINC2, SERPINA1, SERPINA5, SERPINB6, SERPINB8, SERPINE1, SERPING1, SERPINH1, SERTAD3, SETSIP, SF3B6, SFRP4, SGO1, SGO2, SH2B2, SH2D4A, SH3BP2, SH3PXD2B, SHC1, SHCBP1, SHISAL2A, SHKBP1, SHMT1, SHMT2, SHOC1, SHOX2, SIGLEC1, SIGLEC16, SIGLEC7, SIGLEC9, SIM2, SINHCAF, SIRPB1, SIRPB2, SIRPG, SIT1, SIX1, SIX5, SKA1, SKA2, SKA3, SLA2, SLAMF6, SLAMF7, SLAMF8, SLAMF9, SLC10A7, SLC11A1, SLC12A4, SLC15A3, SLC16A13, SLC16A3, SLC16A4, SLC17A3, SLC1A5, SLC25A13, SLC25A43, SLC26A2, SLC27A3, SLC28A1, SLC2A10, SLC2A4RG, SLC2A9, SLC30A7, SLC31A1, SLC34A2, SLC35A4, SLC35D2, SLC35F2, SLC37A2, SLC38A6, SLC39A1, SLC39A14, SLC39A8, SLC40A1, SLC43A3, SLC47A2, SLC4A2, SLC50A1, SLC52A2, SLC66A3, SLC6A9, SLC7A7, SLCO2A1, SLFN12, SLFN13, SLPI, SMAD1, SMAD5, SMAGP, SMARCC1, SMC4, SMCO2, SMCO4, SMIM11, SMIM3, SMIM30, SMN1, SMO, SNAI2, SNAPIN, SNCAIP, SNRNP40, SNRPB, SNRPC, SNRPD2, SNRPE, SNRPF, SNRPG, SNTB1, SNX20, SNX7, SOAT1, SOCS1, SOCS2, SOX11, SOX2, SOX4, SP100, SP110, SP140L, SP6, SPA17, SPACDR, SPAG5, SPARC, SPATA1, SPATA12, SPATA6, SPC24, SPC25, SPDYE21, SPDYE5, SPDYE6, SPEGNB, SPI1, SPINK1, SPINK8, SPMIP4, SPOCD1, SPON2, SPP1, SPPL2A, SPRY1, SPRY4, SPSB4, SPTA1, SPTSSA, SQOR, SRA1, SRBD1, SRGAP1, SRGN, SRI, SRPX, SRPX2, SSBP1, SSR2, SSR4, SSX1, ST14, STAB1, STAP2, STC1, STC2, STEAP1, STEAP3, STIL, STING1, STK10, STK17A, STK17B, STK32A, STK33, STK36, STK38, STMP1, STON1, STRADB, STT3A, STX10, STX11, STXBP2, STXBP4, STYXL1, SUCLG2, SUGCT, SULT1C4, SUMF2, SUSD2, SYDE1, SYK, SYPL1, SYTL3, SYTL4, SZRD1, TAC4, TACC3, TAF12, TAGLN, TAGLN2, TANC1, TAP1, TAPBPL, TAS1R1, TASL, TBC1D3L, TBL2, TBX15, TBX19, TBX2, TBX21, TBX4, TBXA2R, TBXAS1, TCAF2, TCEA1, TCEAL9, TCF12, TCF19, TCF3, TCF7, TCF7L1, TCIM, TCIRG1, TCN2, TCTN1, TCTN2, TEAD1, TEAD2, TEAD3, TEAD4, TEFM, TENT5A, TERT, TES, TEX261, TEX9, TFAP2A, TFAP2B, TFEC, TFPI, TGDS, TGFB1, TGFB1I1, TGFBI, TGFBR1, TGIF1, TGIF2, TGM5, THBS3, TICRR, TIFA, TIMELESS, TIMM8B, TIMP1, TIMP4, TIPARP, TIPE2, TIPIN, TK1, TLCD3A, TLE6, TLR1, TLR2, TLR3, TLR5, TLR8, TLX1, TM4SF18, TM6SF2, TMCO1, TMCO4, TMED1, TMED5, TMEM100, TMEM102, TMEM106A, TMEM106C, TMEM131L, TMEM138, TMEM140, TMEM147, TMEM14C, TMEM150A, TMEM150B, TMEM154, TMEM176B, TMEM179B, TMEM204, TMEM216, TMEM217, TMEM218, TMEM243, TMEM253, TMEM255A, TMEM258, TMEM270, TMEM37, TMEM39A, TMEM43, TMEM45A, TMEM51, TMEM60, TMEM67, TMEM71, TMEM92, TMOD4, TMPO, TMSB15A, TMSB15C, TMSB4X, TMT1B, TMX1, TNC, TNFAIP6, TNFAIP8, TNFRSF10B, TNFRSF10C, TNFRSF12A, TNFRSF14, TNFRSF19, TNFRSF1A, TNFRSF9, TNFSF13B, TNFSF14, TNFSF8, TNIP2, TNNI2, TOP2A, TOR4A, TP53, TP53I13, TP53I3, TP53INP1, TP73, TPM2, TPM4, TPRG1, TPRKB, TPST1, TPT1, TPX2, TRAF3IP2, TRAF4, TRAIP, TRAM1, TRAM2, TREM1, TREM2, TREML2, TRIAP1, TRIB2, TRIB3, TRIM14, TRIM21, TRIM22, TRIM24, TRIM38, TRIM4, TRIM47, TRIM5, TRIM56, TRIM6, TRIM73, TRIOBP, TRIP10, TRIP13, TRIP6, TROAP, TRPM8, TRPT1, TRPV4, TSEN34, TSKU, TSPAN10, TSPAN11, TSPAN12, TSPAN4, TSPAN6, TSPO, TTC23, TTC27, TTC31, TTC38, TTI2, TTK, TUBA1A, TUBA1C, TUBB, TUBB6, TWF1, TWSG1, TXNDC17, TXNDC2, TXNIP, TXNRD3, TYMP, TYMS, TYROBP, UBA7, UBALD2, UBE2C, UBE2E1, UBE2L6, UBE2NL, UBE2S, UBE2T, UBL4B, UBQLNL, UBTD2, UCN2, UCP2, UHRF1, UNC13D, UNC93B1, UNG, UPP1, UQCC5, UQCRHL, USP18, USP3, USP39, UST, UXT, VAMP5, VAMP8, VANGL1, VANGL2, VASP, VAT1, VAX2, VCAM1, VCAN, VCL, VEGFA, VEPH1, VGLL2, VIM, VKORC1, VMO1, VNN1, VNN2, VPS25, VSIG4, VWF, WAS, WDHD1, WDR38, WDR5B, WDR62, WDR76, WEE1, WLS, WNT5A, WTAP, WWTR1, XBP1, XCL2, XIRP2, XKR5, XPNPEP2, XRCC2, XRN2, YAE1, YBX1, YBX3, YEATS4, YES1, YIF1A, YY2, ZBTB42, ZC3H11B, ZC3H11C, ZC3H12A, ZC3HAV1, ZC3HC1, ZCCHC9, ZDHHC12, ZDHHC4, ZFAND6, ZFP36L2, ZIC1, ZIC4, ZIK1, ZMYM1, ZMYND15, ZNF107, ZNF114, ZNF124, ZNF217, ZNF22, ZNF28, ZNF3, ZNF300, ZNF311, ZNF367, ZNF432, ZNF433, ZNF442, ZNF443, ZNF474, ZNF480, ZNF486, ZNF501, ZNF502, ZNF528, ZNF530, ZNF552, ZNF558, ZNF559, ZNF561, ZNF581, ZNF587B, ZNF599, ZNF600, ZNF616, ZNF627, ZNF660, ZNF677, ZNF683, ZNF69, ZNF700, ZNF724, ZNF799, ZNF813, ZNF850, ZNF878, ZNF880, ZNF90, ZNF93, ZNHIT1, ZSWIM4, ZWINT, ZYX
